Source: Rummagene, which extracts columns of genes from supplementary tables. Genes are given as human symbols even where the study used another organism, and not in the table's order.

Genes (7): BAG6, C6orf47, CLIC1, GPANK1, MSH5, PRB3, WHR1
Column: 12864_2024_11124_MOESM3_ESM.xlsx-TableS9_cassette_count-group

Paper: PMC11661182
